Paper: PMC11322497
Gene lists read by software from the paper's tables and supplementary files (Rummagene). Names were converted to human gene symbols, whatever the organism studied; row order is not kept.

Column: fphar-15-1430109.nxml-TABLE_4-EDN1_TGFβ_pathway
Genes (6): SNAI2, EDN1, EDNRA, COL1A1, COL3A1, EDNRB

Column: Table3.docx-0-Fibrosis_Markers
Genes (16): CD4, EDNRA, COL3A1, IL6, PTGS2, IL2, EDN1, CCL2, EDNRB, COL1A1, LGALS3, FOXP3, SNAI2, SERPINE1, TLR4, FN1
